Paper: PMC6507220
Gene lists read by software from the paper's tables and supplementary files (Rummagene). Names were converted to human gene symbols, whatever the organism studied; row order is not kept.

Column: 12885_2019_Article_5617.nxml--Marker
Caption: Victor Multi-label Counter. For the assessment of the EPO concentration, chemiluminescence was used. Table **2**  Description of the methodology used to assess the biomarker concentrationOPNVEGFEPOHMGB1IGF1PDGF
Genes (5): SPP1, HMGB1, IGF1, EPO, VEGFA
